Paper: PMC4145801
Source: Rummagene, which extracts columns of genes from supplementary tables. Genes are given as human symbols even where the study used another organism, and not in the table's order.

Column: elife-03254-supp8.docx-0-Name
Caption: in 1X PBS. Coverslips were immuno-stained for CENP-C and α-tubulin for one hour each (**Supplementary file 8**)  List of antibodies used in this study
Genes (5): CENPA, CENPB, CENPC, HJURP, TBP
